Source: Rummagene, which extracts columns of genes from supplementary tables. Genes are given as human symbols even where the study used another organism, and not in the table's order.

Genes (7): C2, C3, C4A, C5, C6, C7, PLEKHM1
Column: Data_Sheet_1.docx-0-Raf-like_MAP3K_subgroup
Caption: by mass spectrometry (Huang et al., 2010; Huang and Thelen, 2012; Ahsan et al., 201**3**)  Click here for additional data file

Paper: PMC9403797
